Paper: PMC11888900
Gene lists read by software from the paper's tables and supplementary files (Rummagene). Names were converted to human gene symbols, whatever the organism studied; row order is not kept.

Column: v1.xml-TABLE_E3-Gene
Genes (368): COL6A2, RPS2, ARHGAP18, NACA, FBN1, FSTL1, DKK3, CD55, SPARC, SUGCT, COL12A1, COL5A2, SULF1, TCAP, EEF1B2, RPL36AL, NUCB2, THUMPD2, CYBA, RPS13, SELENOM, S100A10, PLSCR4, CCDC80, ARHGDIB, SOD3, SPRY1, ITGA1, CXCL12, MXRA8, PXDC1, SFRP4, SCX, CP, MAP3K7CL, MAP1B, RPL26, GRN, FOXN3, UBXN1, MMP2, ADH1B, BCAM, ANTXR1, ISLR, TMSB10, TCF4, ASAP2, COL8A1, OMD, PCDH10, SCG2, RPS27, RARRES2, COL6A1, MRGPRF, SORBS2, FAU, IGFBP3, CTSF, ITGB5, PDIA6, ID4, RPL15, THY1, PDIA3, RPL38, RPS3, FRZB, FBLN5, PLAC9, F2R, RPS26, MED13, CDH13, MT1X, COX7C, THBS2, GJA1, RPS6, GUCY1A1, PLD3, S100A13, RPL18, FABP3, MFGE8, COL4A1, RPS28, UACA, COL3A1, TSPAN4, COL14A1, S100A11, MYO1D, FILIP1, TKT, GAS6, MYOZ2, IGFBP6, MYDGF, COL21A1, CHPF, EIF3E, ELN, MYH11, ECRG4, SLC25A6, CCPG1, PID1, SOST, NPM1, LAMP1, CD59, RPL24, UQCRB, EDIL3, RPL7, RPS14, RPS10, BDNF, RPL14, RPS16, ADIRF, MYLK, C12orf57, TOMM20, SUSD5, AKAP1, MXI1, RPS18, ITGBL1, RPS7, TPM4, RPL5, MEGF6, NPTX2, NPR3, SEPTIN11, ACTG2, KDELR2, RPL22, FMOD, ATP10D, CEBPD, RPL34, PRELP, MRC2, RPL41, PRRX1, HLA-A, PPIC, FGF1, RPS12, RPL39, CDH2, FAP, FAM114A1, LAMB1, AEBP1, ARF4, CST3, HTRA1, LGALS3BP, CALU, GPX8, SFRP1, PHLDA2, CNN3, EXT1, COL4A2, TAGLN2, VCAN, CTHRC1, IGFBP7, EEF1D, ITGA10, RPS8, ALCAM, RPL7A, SPTBN1, CPXM2, COL13A1, RPL37, RBMS3, HSP90B1, SSPN, RACK1, DSTN, LTBP3, RPL30, RCAN1, TIMP3, TGFB1, PPIB, TGFBR1, BCAP29, HSPA8, CCN1, GALNT2, COL16A1, TPH1, ADRA2C, PCOLCE2, RPL32, SPINT2, TIMP2, OGN, LIMA1, CCND1, KRT7, PLCG2, RPS3A, BTC, TM4SF1, DPP7, ITGAV, CALR, MYL9, RPL11, CRISPLD1, RHOB, BTF3, VCAM1, IGFBP5, SERPINE1, RGCC, CRIM1, LOX, P4HB, PRSS23, CTSZ, BGN, C5orf46, EGR1, CITED4, CDH11, MYH9, PLXDC2, ADD3, RPS5, EFEMP2, ITGB1, ID1, GLIPR1, TGFBR2, MCAM, RRAD, CSRP2, ECM2, TINAGL1, SBSPON, DPT, LRP1, NUCB1, HSPA5, S100A16, PROS1, CTSD, FKBP10, SDF4, FAM3C, LRRC17, EFEMP1, HMCN1, RPL6, ID3, TGFB2, LOXL1, AQP1, RPL8, TFPI, BEX2, CCN2, GEM, FHL1, TGM2, COL1A2, TMED9, LY6E, MYH10, KRT17, RPL9, RPL21, MYO1B, DDT, RPS19, COMT, RPS25, PDLIM1, EMP3, C1QTNF1, HAPLN1, PTGIS, MGP, PTP4A3, SDC2, ARPP21, RYR2, CCN5, PDGFA, RPL36, C11orf96, ITGA11, SYNPO2, CYTL1, IGFBP2, PTN, DSEL, ITM2B, TIMP1, ANXA1, ASPN, PAM, SERPINH1, CTSB, COL1A1, NET1, NCS1, FN1, FXYD5, TUBA1B, RPS21, BASP1, CKB, RPL29, LDHB, LTBP2, DACT3, ATP5MC2, PSAP, SH3BGRL3, SMOC2, RPS24, PLN, RRBP1, SLC14A1, ADAMTS8, MT-CO3, CLU, CD151, ADAMTS1, NNMT, SMTN, TMSB4X, FMO2, DES, PDGFD, CNN1, RPLP1, LHFPL6, MFAP5, RPL19, CTSK, RCN3, CFH, MAP3K20, NPDC1, EMB, CST6, ACTC1, LTBP1, NOP53, SLC40A1, PKD2, CLMP, LTBP4, MEDAG, THBS1
